Paper: PMC8695025
Source: Rummagene, which extracts columns of genes from supplementary tables. Genes are given as human symbols even where the study used another organism, and not in the table's order.

Column: CIN2021-6860503.nxml--Unnamed_0
Caption: better than that of other algorithms. It can be seen from Tables 5 and **6**  Comparison table of the optimization effect of each algorithm (100 dimensions)F1WorstAveStdRankF2F3F4F5F6F7F8F9F10F11F12F13Average rank
Genes (10): F7, F3, F5, ATP5PF, F9, F8, F2, F12, F11, F10
